Source: Rummagene, which extracts columns of genes from supplementary tables. Genes are given as human symbols even where the study used another organism, and not in the table's order.

Genes (15): DHCR7, TJP2, SERPINA1, CYP27A1, ACOX2, NPHP4, ATP8B1, NOTCH2, VIPAS39, PEX12, HNF1B, PEX2, KMT2D, PEX7, SLC5A1
Column: JPR3-9999-0-s002.docx-0-ABCB11

Genes (14): BAAT, PEX13, LIPA, PKD1L1, NR1H4, EHHADH, PEX26, SLC10A1, CYP7A1, VPS33B, AKR1C4, HSD17B4, NPC1, TMEM216
Column: JPR3-9999-0-s002.docx-0-ABCB4

Genes (14): SLC10A2, PEX3, FAH, PEX14, CYP7B1, TRMU, HSD3B7, PEX1, CC2D2A, MKS1, SLCO1B3, NPC2, PKHD1, AKR1D1
Column: JPR3-9999-0-s002.docx-0-ABCC2

Genes (14): POLG, INVS, ALDOB, GNAS, PEX10, SMPD1, MPV17, UGT1A1, NPHP1, CFTR, PEX5, PEX16, SLC25A13, DCDC2
Column: JPR3-9999-0-s002.docx-0-ABCG5

Genes (14): GPBAR1, PEX11B, SLC27A5, DGUOK, NPHP3, CLDN1, AMACR, JAG1, UTP4, PEX19, PEX6, MYO5B, SCP2, TALDO1
Column: JPR3-9999-0-s002.docx-0-ABCG8

Paper: PMC13670154
